Paper: PMC9422037
Gene lists read by software from the paper's tables and supplementary files (Rummagene). Names were converted to human gene symbols, whatever the organism studied; row order is not kept.

Column: JHA2-3-722-s003.doc-0-Genes
Caption: Clinical and IHC features, follow‐up time, and current status are summarized in Supporting information **Tables S1**  Supporting information  Click here for additional data file
Genes (8): CREB3L2, CYB5R2, MAML3, MKI67, S1PR2, MYBL1, TRIM56, ASB13

Column: JHA2-3-722-s003.doc-0-Genes_1
Caption: Clinical and IHC features, follow‐up time, and current status are summarized in Supporting information **Tables S1**  Supporting information  Click here for additional data file
Genes (8): MME, TP53, RAB29, MAML3, CD5, CREB3L2, LIMD1, R3HDM1

Column: JHA2-3-722-s003.doc-0-Genes_2
Caption: Clinical and IHC features, follow‐up time, and current status are summarized in Supporting information **Tables S1**  Supporting information  Click here for additional data file
Genes (7): ISY1, ITPKB, LIMD1, CCDC50, PIM2, CD5, TNFRSF8

Column: JHA2-3-722-s003.doc-0-Housekeeping_genes
Caption: Clinical and IHC features, follow‐up time, and current status are summarized in Supporting information **Tables S1**  Supporting information  Click here for additional data file
Genes (7): WDR55, CCDC50, BCL2, TNFRSF13B, CD274, IRF4, ITPKB

Column: JHA2-3-722-s003.doc-0-ASB13
Caption: Clinical and IHC features, follow‐up time, and current status are summarized in Supporting information **Tables S1**  Supporting information  Click here for additional data file
Genes (7): CYB5R2, IRF4, MYC, SERPINA9, MKI67, UBXN4, BCL2

Column: JHA2-3-722-s003.doc-1-MARKER
Caption: Clinical and IHC features, follow‐up time, and current status are summarized in Supporting information **Tables S1**  Supporting information  Click here for additional data file
Genes (8): BCL6, MME, CD274, MYC, CD5, TNFRSF8, TP53, BCL2
